Paper: PMC8817743
Source: Rummagene, which extracts columns of genes from supplementary tables. Genes are given as human symbols even where the study used another organism, and not in the table's order.

Column: GHFBB-14-S94.nxml--Display_name
Caption: determined. The 20 hub nodes of the fatty liver disease network are tabulated in **Table 2**  Hub nodes of fatty liver disease network. The italic nodes are common between diabetes mellitus and fatty liver disease networksINSIL6AKT1PPARGALBSREBF1GAPDHADIPOQLEPTNFTP53LPLPPARAAPOBSIRT1GPTIGF1MAPK3MAPK8FASN
Genes (7): APOB, FASN, GPT, LPL, MAPK8, PPARA, SREBF1
